Paper: PMC7431608
Source: Rummagene, which extracts columns of genes from supplementary tables. Genes are given as human symbols even where the study used another organism, and not in the table's order.

Column: fimmu-11-01496.nxml--Marker
Caption: Antibodies used are listed in **Table 1**  List of antibodies usedCD14CD16CD115PTPζCD138CD3CD4CD8CD25CD45RCCD19CD56CD335CD86CD80CD40CD206CD169CD163CD209aCD36CD1aIL-34TGFβ1FOXP3IFNγTbetGITRPD-1CD127CD28CD27CD45RAHLA-DRCD154TRAILCD103hCD45mCD45Phospho-Akt (Ser473)Phospho-p44/42 MAPK (Erk1/2) (Thr202/Tyr204)
Genes (24): CD14 CD163 CD19 CD27 CD28 CD36 CD4 CD40 CD40LG CD80 CD86 CD8A CSF1R FOXP3 IL34 IL7R ITGAE MRC1 NCAM1 NCR1 SDC1 SIGLEC1 TNFRSF18 TNFSF10

Column: Table_1.xlsx-Feuil1-Marker
Caption: Antibodies used are listed in Table 1 and **Supplementary Table 1**  Click here for additional data file
Genes (22): CD14 CD163 CD19 CD27 CD28 CD36 CD4 CD40LG CD80 CD8A CSF1R FOXP3 IL34 IL7R ITGAE MRC1 NCAM1 NCR1 SDC1 SIGLEC1 TNFRSF18 TNFSF10
